Paper: PMC6021241
Gene lists read by software from the paper's tables and supplementary files (Rummagene). Names were converted to human gene symbols, whatever the organism studied; row order is not kept.

Column: oncotarget-09-27667.nxml--REPLICATE_1
Caption: pathways were deregulated in cluster 2, 33 pathways were deregulated in cluster 3. Interestingly, **1**  Represents the list of differential proteins identified in the proteasome pathwayGene SymbolPSME1PSMD7PSMA1PSMD2PSMA7PSMB4PSMC1PSMA3PSMD14REPLICATE 2PSMD9PSMD10PSMC6PSMD8PSMA4PSME2PSMD13PSMD12REPLICATE 3PSMC5PSMB10PSMD6PSMD4PSMB7PSMC4REPLICATE 4
Genes (23): PSMA3, PSMA1, PSMD7, PSMB7, PSMA4, PSMC1, PSMB10, PSMD2, PSMC5, PSMC4, PSMD13, PSMB4, PSMD12, PSMD10, PSMC6, PSMD6, PSMD4, PSMD9, PSMA7, PSMD14, PSME1, PSME2, PSMD8
